Paper: PMC6613909 (part 2 of 2)
Source: Rummagene, which extracts columns of genes from supplementary tables. Genes are given as human symbols even where the study used another organism, and not in the table's order.

Column: elife-46327-supp1.xlsx-BLADDER_RBPs-36_common_elements_in_RBPs_and_BLADDER_SEs
Caption: SMC-rich tissues (aorta, bladder, stomach smooth muscle) and skeletal muscle (Hnisz et al., 2013) (**Supplementary file 1**)  RBP genes associated with super-enhancers in human tissues
Genes (36): ASCC1, CIRBP, CPEB2, CPSF4L, CTIF, DCPS, DHX16, DHX37, EIF1, IMP3, IPO9, KHDRBS1, LRRFIP1, LSG1, LSM4, NANOS3, NOP53, PABPC1, PCBP1, RBPMS, RPL10A, RPL11, RPL26L1, SETD1B, SMAD3, SMAD7, SPEN, TARBP1, TIA1, TNRC6C, ZC3H12A, ZC3H4, ZCCHC24, ZFP36, ZFP36L1, ZFP36L2

Column: elife-46327-supp1.xlsx-STOMACH_SMOOTH_MUSCLE_SE_gene-GREAT_version_3_0_0
Caption: SMC-rich tissues (aorta, bladder, stomach smooth muscle) and skeletal muscle (Hnisz et al., 2013) (**Supplementary file 1**)  RBP genes associated with super-enhancers in human tissues
Genes (965): A3GALT2, A4GALT, ABCC1, ABCC6, ABHD2, ABL1, ABTB1, ACACB, ACSS1, ACTB, ACTG1, ACTG2, ACTL8, ACTN1, ACTN4, ADA, ADAM11, ADAM19, ADAMTS9, ADAMTSL4, ADCY5, ADHFE1, ADORA3, ADRA1A, ADRM1, AFAP1, AFF1, AFG3L2, AGBL3, AHDC1, AHNAK, AHNAK2, AKAP1, AKAP13, ALPK3, AMFR, ANGPTL1, ANGPTL2, ANKFY1, ANKS1A, ANP32E, ANXA13, AOC1, AP5S1, AP5Z1, APMAP, APOL1, ARFGAP2, ARHGAP10, ARHGAP23, ARHGAP27, ARHGAP44, ARHGEF10L, ARHGEF17, ARHGEF25, ARHGEF39, ARL4D, ARL8B, ARRB1, ASB1, ASB2, ASCC1, ASXL1, ATAD2B, ATG101, ATL2, ATN1, ATP1A2, ATP23, ATP2B4, ATP6V0A1, ATP6V1F, ATP8B4, ATXN1, AZIN1, BAG3, BARX1, BCL11A, BCL2L14, BCL6, BCL7A, BCL9L, BCR, BHLHE40, BICRA, BID, BMAL1, BMP8A, BMPR1A, BOC, BRD2, BRSK2, BTBD2, BTG2, C12orf57, C22orf23, CA9, CABIN1, CACNA1C, CACNA1H, CACNA2D4, CACNB2, CACTIN, CALD1, CALM1, CALM2, CALN1, CAMK2G, CAPN12, CAPS, CAPZB, CARS2, CASZ1, CAV1, CBR4, CBX6, CCDC107, CCDC85C, CCN1, CCN4, CCND1, CCND2, CCNK, CCNL1, CCR7, CD34, CD44, CD46, CD81, CD9, CDC25B, CDC40, CDC42BPG, CDC42EP2, CDC42EP3, CDC42EP4, CDC7, CDH17, CDHR3, CDK17, CDK8, CDON, CEBPB, CEBPD, CEP44, CHD2, CHIT1, CHMP4B, CHRDL2, CHST15, CHST3, CIDEA, CLCF1, CLCN4, CLCNKA, CLDN34, CLMP, CMIP, CNN1, COL15A1, COL1A1, COL4A2, COL5A1, COL6A1, COL6A2, COL6A3, COL8A1, COMMD7, COPS8, CORO1C, COX8C, CPED1, CPO, CPSF4L, CPXM2, CRADD, CREB3, CRISPLD2, CROCC, CRY2, CSNK1A1, CSPG4, CSRP1, CSTPP1, CTCFL, CTDSP1, CTDSP2, CTIF, CTSL, CTU2, CUX1, CXCR5, CXXC5, CYB5D2, CYB5R3, CYP17A1, CYP26A1, CYP46A1, DAAM1, DAB2IP, DAPK1, DBN1, DCP1B, DCST2, DDIT4, DDR2, DENND2B, DEPDC1B, DES, DGUOK, DHRS3, DHX16, DHX37, DHX40, DIP2C, DISP2, DIXDC1, DLAT, DLC1, DLG5, DMPK, DNAAF5, DNAJB5, DNPEP, DPF1, DPM2, DPYSL2, DPYSL3, DSN1, DSTN, DUSP1, DUSP10, DYNC1H1, E2F8, EAPP, ECE1, ECM2, EFHD2, EFNB2, EGFL7, EGFR, EHD1, EHD2, ELK3, ELOF1, EMILIN1, EML1, EML4, ENAH, EPCAM, ERGIC1, ERLIN2, ERRFI1, ESD, ESYT2, ETAA1, ETV6, EVA1B, EYA2, FAAP20, FAM20B, FAS, FBXL22, FBXO32, FCN2, FEM1B, FERMT2, FGF7, FGFR1, FHL1, FILIP1L, FKBP4, FKBP5, FLNA, FLNB, FLNC, FMN1, FNBP1, FNDC9, FOS, FOSL2, FOXF1, FOXF2, FOXK1, FOXN4, FOXP1, FRMD8, FSCN1, FSTL1, FTCD, FXYD2, FXYD6, FZD4, GADD45G, GAPDH, GAPVD1, GCNT1, GEM, GFOD1, GJC1, GJD3, GLOD4, GMPPA, GMPR, GNAI2, GNAO1, GNS, GPR135, GPR156, GPR17, GPR26, GRAMD1B, GREM1, GRK5, GSN, GTF2I, GTF2IRD1, H3C15, H4C14, H4C15, HAAO, HACD2, HAND2, HCRTR1, HDAC4, HDAC7, HECTD2, HERC1, HEXIM2, HIF3A, HK1, HLA-DOA, HLF, HLX, HMCN2, HNRNPLL, HNRNPUL1, HOXA2, HOXA3, HOXB2, HOXB3, HOXB4, HS1BP3, HSD17B7, HSP90AB1, HSP90B1, HSPB7, HSPB8, HSPG2, HTRA4, ID2, ID3, IER2, IFFO1, IGFBP2, IGFBP4, IGFBP5, IGFBP6, IGFBP7, IGHMBP2, IGLL1, IGSF9B, IL17B, IL18BP, IL21R, IL4R, IL6R, ILK, IMP3, INO80C, INO80D, INPP5F, INPP5J, IPPK, IQCJ-SCHIP1, IRAG1, IRF1, IRF2BP2, IRF2BPL, IRF8, ISL1, ISL2, ITGA5, ITPKB, JAG1, JCAD, JPH2, JUN, JUNB, JUND, KALRN, KANK2, KAT7, KCNH2, KCNMA1, KCTD10, KL, KLF10, KLF3, KLF6, KLF7, KLF9, KLHL21, KLHL25, KLHL38, KLHL8, KMT2E, KSR1, LACTB, LAMA4, LAMA5, LAMC2, LANCL2, LAPTM5, LAX1, LBR, LCP1, LDB3, LDHD, LDLRAD2, LETM2, LGMN, LHFPL2, LHFPL3, LIMS2, LINGO1, LMNA, LMO3, LMOD1, LMX1A, LOXL2, LPP, LRIG1, LRP5, LRRFIP1, LRRTM2, LRSAM1, LRTOMT, LSG1, LSM4, LSMEM2, LTBP1, LYL1, LYST, LYVE1, LYZL1, MACF1, MAMDC2, MAP6, MAP7D1, MAP7D3, MAPK4, MAPK8IP1, MAPKAP1, MBNL1, MBNL2, MCAM, MCL1, MCTP2, ME3, MED21, MEF2A, MEF2D, MEIS1, MEIS2, MET, METTL14, METTL24, MGLL, MGST1, MICAL2, MICAL3, MICALL1, MIDEAS, MKNK2, MLPH, MLXIP, MMD, MN1, MNT, MOB2, MRGPRD, MRGPRF, MRO, MRPL35, MRPS23, MSI2, MSN, MTCL1, MTCL2, MTSS2, MXI1, MYBL1, MYH11, MYH9, MYL9, MYLK, MYO1H, MYOCD, MYOF, MYOZ2, MYOZ3, MYSM1, NACC2, NAGLU, NAIF1, NANOS3, NAV2, NAXD, NBPF1, NBPF3, NBPF9, NCAPG2, NCOR2, NCS1, NDE1, NDRG1, NDST2, NDUFV2, NEURL1B, NEUROG3, NFIC, NFIL3, NFIX, NFKB2, NFKBIA, NIBAN2, NID1, NID2, NIPAL4, NKD1, NMNAT2, NMUR1, NNMT, NOA1, NOTCH1, NQO2, NR1D1, NR2F2, NR3C2, NR4A1, NR4A2, NRP2, NSUN6, NT5DC3, NTAQ1, NTHL1, NTMT1, NUDT9, NUFIP1, NXN, NXPH3, OAZ2, OPTC, OST4, OTULIN, PALD1, PALLD, PARP8, PARVA, PBDC1, PBX1, PCBP1, PCBP3, PCSK7, PDE4D, PDE4DIP, PDE6A, PDE6H, PDGFC, PDK4, PDLIM1, PDLIM3, PDLIM4, PDLIM7, PDZRN3, PER1, PEX14, PEX26, PGM2, PGM5, PHC2, PHLDA3, PHLDB1, PIEZO1, PIMREG, PIP5K1C, PITPNB, PITPNM3, PITRM1, PKD1, PKDCC, PKIG, PLB1, PLCB2, PLCG1, PLCG2, PLD4, PLEC, PLEKHA1, PLEKHA2, PLEKHG2, PLEKHG6, PLEKHH2, PLEKHO1, PLN, PLOD2, PLXNA2, PLXNB1, PLXNC1, PML, PNMA1, PODN, POLA2, POLD3, POLD4, POM121, PPARA, PPARGC1B, PPIAL4A, PPIF, PPP1CB, PPP1R12B, PPP1R14A, PPP1R18, PPP1R21, PPP1R3C, PPP2R1B, PPP2R5C, PPP4R2, PPP6R3, PRELP, PRF1, PRICKLE2, PRIM2, PRIMA1, PRPS1, PRSS23, PRSS38, PRUNE2, PSAPL1, PSD, PSD2, PSEN2, PSMA6, PSMD6, PTGR3, PTMA, PTP4A3, PTPA, PTPN1, PTTG2, PTX3, PXDN, PXN, QRFP, R3HCC1, RAB20, RAB23, RAB31, RAB8A, RAD51B, RAI1, RALGPS1, RALY, RAMP1, RANBP3, RAP1A, RAP1B, RAP2A, RARA, RASA2, RASA4, RASA4B, RASGRP1, RASGRP3, RASSF3, RBM38, RBM44, RBPMS, RBPMS2, REEP1, RELT, RER1, RERE, RERG, REV3L, RFX2, RGMA, RGS10, RGS3, RHOB, RIN3, RLBP1, RMDN2, RNF216, ROR2, RPL10A, RPL11, RPL26L1, RPL27A, RPLP0, RPRD1B, RPS16, RPS24, RPS27A, RPS6KA5, RPUSD4, RRBP1, RREB1, RRN3, RTN4, RTP2, RTRAF, RUSC2, RXRA, SAXO4, SAXO6, SBDS, SCAMP1, SCAPER, SCARB1, SCGB1A1, SCHIP1, SCYL1, SDC3, SDHAF2, SDK2, SEC22A, SEC24D, SELPLG, SEMA4A, SEPTIN9, SERP2, SERPINB6, SERPINH1, SERTAD1, SERTAD3, SETBP1, SETD1B, SGCA, SH2B2, SH3PXD2B, SHISA4, SIK2, SIL1, SIX2, SIX3, SIX5, SKI, SKIDA1, SLC14A2, SLC16A3, SLC1A2, SLC1A7, SLC22A4, SLC22A5, SLC25A25, SLC25A26, SLC28A1, SLC29A1, SLC2A9, SLC35B1, SLC35F1, SLC45A1, SLC48A1, SLC66A1, SLC9A6, SLMAP, SLX4IP, SMAD7, SMC5, SMIM18, SMIM2, SMIM24, SMNDC1, SMOC2, SMTN, SNAI1, SNAP47, SNX19, SNX20, SNX6, SORBS1, SPAG9, SPARCL1, SPATA19, SPATA32, SPC24, SPEG, SPICE1, SPIDR, SPINK8, SPOCK2, SPOP, SRBD1, SRCIN1, SREBF1, SSBP3, SSH1, SSR1, STAMBPL1, STARD13, STK32A, STK38L, STK40, STOM, STOML1, STON1-GTF2A1L, STUM, STX10, SUCNR1, SUFU, SUN1, SUSD2, SVIL, SYN3, SYNGAP1, SYNM, SYNPO, SYNPO2, SYPL1, SYT2, TACC1, TACC2, TACR2, TAF10, TAGLN, TARBP1, TBC1D1, TBC1D2B, TBC1D7, TCP11, TDRD10, TEAD1, TEAD3, TEF, TGFB1, TGFBR1, TGFBR3, TGIF1, TGM2, THBS1, THBS2, THRA, THRAP3, TIA1, TIGAR, TIMP3, TINAGL1, TKTL1, TLN2, TLR10, TM4SF4, TMEM100, TMEM106A, TMEM160, TMEM233, TMEM250, TMEM252, TMEM51, TNC, TNFRSF1A, TNFRSF1B, TNFSF8, TNP1, TNRC18, TNRC6C, TNS1, TNS2, TNS4, TOB1, TOB2, TOMM20, TOX2, TP53I11, TPBGL, TPCN2, TPM1, TPM2, TPM4, TPO, TPRG1, TPSG1, TRAF3IP2, TRAK1, TREH, TRIM47, TRIM8, TRIO, TRMT61A, TRMT9B, TRPM3, TRPM5, TSC22D1, TSC22D3, TSHB, TSHZ1, TSPAN15, TSPAN18, TSPAN2, TTC7A, TTLL11, TUBA1A, TUBA1C, TUBB6, TUBD1, TUBE1, TULP1, TWIST2, TXN2, TXNDC2, TYW1, UAP1, UBC, UBE2F, UBE2V1, UBTD2, ULK4, UMPS, UNC13B, USP20, VAC14, VCP, VEZF1, VIL1, VMP1, VSIG4, WASF2, WASF3, WBP1L, WBP2, WDR1, WEE1, WNT16, WNT7B, WNT9A, WSB1, WWTR1, XXYLT1, YPEL2, ZBTB16, ZBTB38, ZBTB48, ZBTB7B, ZBTB9, ZC3H4, ZCCHC24, ZDHHC15, ZDHHC22, ZDHHC7, ZFHX3, ZFP36L1, ZFP36L2, ZHX3, ZKSCAN3, ZMIZ1, ZMYND11, ZMYND8, ZNF396, ZNF618, ZNF664, ZNF703, ZNRF1, ZSWIM4

Column: elife-46327-supp1.xlsx-STOMACH_SM_RBPS-70_common_elements_in_RBPs_and_STOMACH_SEs
Caption: SMC-rich tissues (aorta, bladder, stomach smooth muscle) and skeletal muscle (Hnisz et al., 2013) (**Supplementary file 1**)  RBP genes associated with super-enhancers in human tissues
Genes (70): AFF1, AKAP1, ASCC1, ATXN1, CACTIN, CARS2, CDC40, CPSF4L, CTIF, CTU2, DCP1B, DHX16, DHX37, DHX40, DYNC1H1, GAPDH, HEXIM2, HNRNPLL, HNRNPUL1, IGHMBP2, IMP3, LRRFIP1, LSG1, LSM4, MBNL1, MBNL2, METTL14, MRPL35, MRPS23, MSI2, NANOS3, NOA1, NSUN6, NUFIP1, PCBP1, PCBP3, PPARGC1B, PSMA6, R3HCC1, RALY, RBM38, RBM44, RBPMS, RBPMS2, RPL10A, RPL11, RPL26L1, RPL27A, RPLP0, RPS16, RPS24, RPS27A, RPUSD4, RRBP1, SBDS, SETD1B, SMAD7, SMNDC1, SRBD1, TARBP1, TDRD10, THRAP3, TIA1, TNRC6C, TRMT61A, TYW1, ZC3H4, ZCCHC24, ZFP36L1, ZFP36L2

Column: elife-46327-supp1.xlsx-SKELETAL_MUSCLE_SE_genes-GREAT_version_3_0_0
Caption: SMC-rich tissues (aorta, bladder, stomach smooth muscle) and skeletal muscle (Hnisz et al., 2013) (**Supplementary file 1**)  RBP genes associated with super-enhancers in human tissues
Genes (1065): A3GALT2, AAGAB, ABCA1, ABCB9, ABCC8, ABCG1, ABHD2, ABLIM2, ABRA, ABTB1, ACACB, ACAD9, ACADL, ACSL1, ACSS1, ACTA1, ACTB, ACTG1, ACTN1, ACTN2, ACTN4, ADA, ADAMTSL4, ADAR, ADCY9, ADGRG6, ADGRV1, ADHFE1, ADIPOR1, ADPRHL1, ADRA1A, ADSS1, AFAP1, AFF1, AGMAT, AGO2, AGTRAP, AHDC1, AHNAK, AKAP1, AKAP13, AKIRIN2, ALDOA, ALOX15, ALPK2, ALPK3, AMOTL1, AMPD1, ANAPC1, ANGPTL2, ANK1, ANKFY1, ANKMY2, ANKRD12, ANO6, ANXA11, ANXA2, ANXA6, AOPEP, AP4E1, AP5Z1, APBA1, APMAP, APOBEC2, APOL1, APOL5, ARFGAP2, ARHGAP1, ARHGAP26, ARHGEF2, ARID2, ARID5A, ARID5B, ARL4D, ARL5A, ARL8B, ARPP21, ARRDC2, ARRDC3, ASAH1, ASB15, ASB2, ASB5, ASB8, ASCC1, ASCC2, ATG101, ATG13, ATOH7, ATOH8, ATP1A2, ATP1A4, ATP1B1, ATP23, ATP2B2, ATP6V1F, ATXN1, AUH, AXIN2, AZIN1, B3GALT1, B3GNT5, B4GALT1, BAG3, BBC3, BCAN, BCAR1, BCAR3, BCL2L1, BCL2L11, BCL2L14, BCL3, BCL6, BCL7A, BCL9L, BCLAF1, BHLHE40, BHLHE41, BID, BIN1, BIN3, BMF, BMPR1A, BRD2, BSN, BTBD1, BTBD2, BTG2, BZW2, C19orf12, C1QTNF5, CA9, CACNA1E, CACNA1S, CACNG1, CALM1, CALM2, CALN1, CAP2, CAPG, CAPN12, CAPN3, CAPN7, CAPNS1, CAPZB, CARM1, CASKIN2, CASP10, CAVIN1, CBLC, CBX1, CBX3, CBX7, CCAR2, CCDC110, CCDC141, CCNL1, CCR7, CD300A, CD34, CD46, CD59, CD93, CDC42BPA, CDC42BPG, CDC50A, CDC50B, CDK1, CDK15, CDK5RAP1, CDKL3, CEBPB, CENPU, CERK, CFLAR, CHD2, CHMP3, CHRAC1, CHST3, CHURC1, CLCNKA, CLIC5, CLIP1, CLTCL1, CLVS2, CMBL, CMYA5, CNBP, CNEP1R1, CNGA3, COL4A2, COL5A1, COLQ, COQ8A, CORO1C, CORO6, COX4I2, CPEB4, CPED1, CREB3L1, CROCC, CRY2, CRYBB3, CSDE1, CSRNP1, CSRP1, CSRP3, CTBP2, CTCFL, CTDSP2, CTIF, CTRB1, CTSB, CUX1, CXCR6, CXXC5, CYP17A1, CYP26A1, CYREN, CYSTM1, DAG1, DAPP1, DCST2, DDC, DDI2, DDIT3, DDIT4, DDX3X, DENND2C, DEPP1, DGCR6, DGKD, DGKZ, DHRS3, DHRS7, DHRS7B, DHX37, DHX40, DIAPH1, DIP2A, DLGAP4, DNAAF5, DNAJB5, DOCK3, DPT, DPYSL2, DRC8, DRGX, DST, DTNA, DUSP1, DUSP10, DYRK1A, DYRK1B, DYRK2, EAPP, EDRF1, EEF1G, EEF2K, EGFLAM, EGFR, EHBP1L1, EHD1, ELL, ELMOD1, EMC10, EML6, EMSY, ENDOD1, ENTREP1, EPHX3, ERCC1, ERGIC1, ERI1, ERN1, ESCO1, ETS1, ETS2, ETV6, EVA1B, EYA2, FABP3, FAM120B, FAM174B, FAM194C, FAM53B, FAM8A1, FANCC, FASTKD1, FAT2, FBLIM1, FBXO31, FBXO32, FDFT1, FGGY, FHL1, FHL2, FHOD1, FILIP1L, FLNC, FNBP1L, FNIP2, FOS, FOSB, FOSL2, FOXB1, FOXK1, FOXL1, FOXN4, FOXO3, FRMD8, FRRS1, FSCN1, FSD1L, FUBP1, FXYD3, FYCO1, FZD7, G6PC3, GABARAPL1, GABPB2, GADD45A, GALNT2, GAPDH, GARNL3, GATA5, GATD3, GBE1, GBF1, GBGT1, GCGR, GCH1, GDA, GGT6, GJD3, GLOD4, GMPR, GNAT3, GNLY, GORASP1, GPRC5C, GPX3, GRAMD2A, GRB10, GREB1L, GRTP1, GSN, GTF2I, GTF2IRD1, GYG1, GYPC, H1-8, H3-3B, H3C15, H4C15, H6PD, HABP2, HADH, HBEGF, HDAC4, HDAC5, HDAC7, HDAC9, HDGF, HECA, HECTD2, HELZ, HEY2, HHATL, HIC1, HIF1A, HIPK3, HIVEP2, HK1, HLTF, HLX, HMOX1, HNRNPA0, HNRNPA2B1, HNRNPA3, HNRNPL, HNRNPU, HOOK1, HOOK2, HOXC10, HOXC6, HOXC8, HOXC9, HPGDS, HRC, HSP90AB1, HSPA1A, HSPA1B, HSPB1, HSPB7, HSPB8, IBA57, ICOSLG, IER2, IFFO1, IFITM1, IFNG, IGFBP2, IGFBP5, IGFBP6, IGFBP7, IL10, IL12A, IL6R, INPP5F, IP6K3, IRF2BP2, IRF2BPL, IRS1, ISY1, ISYNA1, ITGA3, ITGA7, ITGB6, ITPKB, JOSD2, JPH1, JPH2, JUN, JUNB, KCNJ11, KCNJ12, KCNJ6, KCNN3, KIAA1549L, KIAA1586, KIF21B, KLF10, KLF13, KLF14, KLF6, KLF9, KLHL21, KLHL24, KLHL25, KLHL31, KLHL38, KLHL40, KLHL41, KLHL8, KLRD1, KMT2E, KPTN, KSR1, LACTB, LAD1, LANCL2, LDB3, LDHD, LEF1, LEUTX, LGALS9, LGI4, LGSN, LHFPL3, LHFPL7, LHPP, LIFR, LMNA, LMOD1, LMOD2, LMX1A, LNPEP, LPP, LPXN, LRRC1, LRRC32, LRRFIP1, LSMEM1, LTBP1, LY96, LYL1, LYPLAL1, LYZL1, LZTS2, MACROH2A1, MAF, MAFA, MAFK, MAK16, MANBA, MAP2K3, MAP3K20, MAP7D1, MAP7D3, MAPK8IP1, MAPKAPK2, MAPKAPK3, MAPRE2, MAST3, MAT2A, MATN4, MB, MBD6, MBNL1, MBP, MCF2L2, MCL1, MDFI, MEF2A, MEF2C, MEF2D, METTL6, MGAT1, MGLL, MICAL3, MIDEAS, MIDN, MIGA1, MKLN1, MKNK2, MLXIP, MN1, MNT, MPZL1, MR1, MRNIP, MRPL23, MRPL24, MRPS18B, MRPS23, MSI2, MSL1, MST1, MT2A, MTFR2, MTHFR, MTMR7, MTR, MTSS2, MTTP, MTUS1, MTX3, MUC4, MUSTN1, MYBL1, MYBPC1, MYBPHL, MYF6, MYH2, MYH3, MYH9, MYL1, MYL11, MYL12A, MYL12B, MYL9, MYO18A, MYO18B, MYOD1, MYOF, MYOM3, MYOT, MYOZ1, MYOZ2, MYOZ3, MYPN, MYSM1, NANOS3, NAPA, NBPF1, NBPF9, NCOR2, NDUFV2, NEB, NEDD4L, NES, NEURL1, NEURL1B, NEUROG3, NEXN, NFE2L1, NFE2L2, NFIA, NFIB, NFIC, NFIX, NFKB2, NKX6-3, NME1, NME7, NMUR1, NNMT, NOA1, NOTCH3, NR1D1, NR2F2, NR3C1, NR4A1, NR4A3, NRAP, NRAS, NSG2, NTAQ1, NTMT1, NUFIP1, NUP214, NUP54, NXN, NXT1, OARD1, OBSCN, ORC3, OTOG, OTUD7A, P2RY2, P2RY6, PADI2, PALMD, PARVA, PARVB, PARVG, PBDC1, PBX1, PCBP1, PCDHGC5, PCM1, PCNT, PCNX4, PDCD4, PDE4B, PDE4DIP, PDE6A, PDE9A, PDGFB, PDGFRL, PDK2, PDLIM1, PDLIM3, PDLIM5, PDZRN3, PEA15, PEDS1-UBE2V1, PER1, PFDN1, PFKFB3, PFKM, PFN2, PGAP3, PGBD5, PHC2, PHLDA3, PHLDB1, PIGF, PIK3C2B, PIM1, PITPNM2, PITRM1, PITX1, PIWIL4, PKIG, PKM, PLA1A, PLAC9, PLB1, PLEC, PLEKHA1, PLEKHA3, PLEKHA4, PLEKHF1, PLEKHG4B, PLEKHH2, PLEKHM2, PLGLB1, PLGLB2, PLN, PLPP7, PLXND1, PMFBP1, PNMA1, PNMT, PNRC1, POLR2J, POLR2J3, POLR3GL, POM121, POPDC2, POU2F1, PPARA, PPARGC1B, PPFIA4, PPIAL4A, PPIF, PPP1CB, PPP1R10, PPP1R15A, PPP1R15B, PPP1R27, PPP1R3B, PPP1R3C, PPP2CA, PPP2R1B, PPP4C, PPP4R2, PPTC7, PRIMA1, PRKCH, PRKN, PRMT8, PRODH, PRPS1, PSAP, PSD2, PSMB1, PSMG1, PTCD2, PTMA, PTP4A1, PTP4A2, PTP4A3, PTPA, PTPN1, PTPRQ, PTX3, PUM3, PXN, QKI, QTMAN, RAB14, RAB17, RAB20, RAB31, RAB7A, RAD51B, RAD9B, RAI1, RALGDS, RAMP1, RAPGEF2, RARA, RASA2, RASA4, RASA4B, RASGRP3, RASSF8, RBFOX1, RBFOX2, RBKS, RBM17, RBM20, RBM24, RBM38, RBM7, RBMS1, RCSD1, RERE, RETREG1, REV3L, RFX3, RGMA, RGS9, RHOBTB1, RHOF, RHOQ, RIF1, RIOK2, RLBP1, RNASEH2B, RNF103, RNF122, RNF123, RNF144B, ROS1, RPL19, RPL26L1, RPL31, RPL7L1, RPLP0, RRAD, RREB1, RTKN2, RTN4, RTP2, RUFY4, RUNX1, RUSC2, RXFP4, RXRA, SAE1, SAMD4A, SAMD8, SBDS, SCARB2, SCD, SCHIP1, SCN4A, SCNN1A, SCYL1, SDC4, SDHA, SDHB, SDR42E2, SEC13, SEC14L1, SEC61B, SELPLG, SEMA3C, SEMA6C, SENP6, SERBP1, SERINC2, SERPINF1, SESN1, SESN3, SETBP1, SETD4, SEZ6L, SGIP1, SH2B2, SH3BP5, SH3PXD2A, SHISA4, SIK2, SIVA1, SIX1, SKIDA1, SLC14A2, SLC15A4, SLC16A6, SLC19A2, SLC25A1, SLC25A25, SLC25A34, SLC28A1, SLC29A1, SLC2A2, SLC2A9, SLC35F1, SLC37A1, SLC38A2, SLC38A4, SLC40A1, SLC44A1, SLC45A1, SLC48A1, SLC66A1, SLC6A6, SLC7A2, SLC8B1, SLC9A5, SLCO4A1, SLN, SMAD3, SMAD7, SMC5, SMIM19, SMIM24, SMU1, SMYD4, SNTA1, SNX6, SOCS3, SORBS1, SORBS2, SORBS3, SORT1, SPAG17, SPAG9, SPARC, SPATA4, SPEG, SPEN, SPPL2A, SPRY1, SPSB1, SPTB, SQSTM1, SREBF1, SRL, SRP14, SRR, SRSF10, SRSF12, SRSF5, SSH1, SSH2, SSR1, STAC, STAC2, STAT3, STIMATE, STK40, STOM, STUM, STX10, STYK1, SUFU, SUN1, SUPT3H, SUSD6, SVIL, SYK, SYNM, SYNPO, SYNPO2, TACC2, TACR2, TARBP1, TBC1D10B, TBC1D22A, TBC1D4, TBC1D8, TBCC, TBL1XR1, TBX15, TDRD10, TEAD1, TEAD4, TEF, TEX2, TFEB, TFF3, TFIP11, TGFB2, TGIF1, THRA, THRAP3, TLCD2, TLR2, TM2D1, TM6SF1, TMBIM1, TMCC1, TMED10, TMEM106A, TMEM11, TMEM131, TMEM131L, TMEM132C, TMEM140, TMEM160, TMEM161B, TMEM182, TMEM183A, TMEM184A, TMEM233, TMEM273, TMEM63B, TMEM94, TNFRSF1A, TNFRSF1B, TNIK, TNIP1, TNK2, TNNI1, TNNT3, TNP1, TNRC18, TNS1, TNS2, TNS4, TOB1, TOB2, TOM1, TOMM20, TOX2, TPCN1, TPM1, TPM2, TPRG1, TPST2, TRAF3IP2, TRAK1, TRDN, TREH, TRIB1, TRIM54, TRIM8, TRMT5, TRPM4, TSC22D1, TSC22D2, TSC22D3, TSLIG2, TSPAN15, TSPAN9, TTC7A, TTN, TUBA8, TUBD1, TWIST1, TWIST2, TXLNB, TXN2, TXNDC2, TXNIP, TYW1, UBC, UBE2D3, UBE2F, UBE2G1, UBE2V1, UCN, UGP2, ULK4, UNC13B, UNK, UPK2, UQCC2, UQCR10, USP18, USP2, USP40, UTP11, VAC14, VASH1, VCP, VDAC3, VEGFA, VEZF1, VGLL2, VMP1, VOPP1, VPS54, WASF2, WBP1L, WDR1, WDR75, WDR81, WFIKKN2, WHAMM, WIPI1, WNT16, WNT7B, WNT8B, XCL1, XIRP1, XIRP2, YBX3, YIPF2, YPEL2, YWHAG, ZBTB16, ZBTB38, ZBTB48, ZBTB7B, ZC3H3, ZC3H4, ZCCHC24, ZCCHC8, ZDHHC15, ZDHHC22, ZEB2, ZFAND5, ZFHX3, ZFHX4, ZFP36, ZFP36L1, ZFP36L2, ZFP62, ZFP91, ZMIZ1, ZMYND8, ZNF236, ZNF366, ZNF423, ZNF622, ZNF664, ZNRF1, ZSWIM4

Column: elife-46327-supp1.xlsx-SKELETAL_MUSCLE_RBPs-98_common_elements_in_RBPs_and_SKEL_MUSCLE_SEs
Caption: SMC-rich tissues (aorta, bladder, stomach smooth muscle) and skeletal muscle (Hnisz et al., 2013) (**Supplementary file 1**)  RBP genes associated with super-enhancers in human tissues
Genes (98): ADAR, AFF1, AGO2, AKAP1, APOBEC2, ASCC1, ATXN1, AUH, BCLAF1, BZW2, CAVIN1, CDK5RAP1, CNBP, CPEB4, CSDE1, CTIF, DDX3X, DHX37, DHX40, EEF1G, EEF2K, ERI1, ERN1, FAM120B, FASTKD1, FUBP1, GAPDH, HELZ, HNRNPA0, HNRNPA2B1, HNRNPA3, HNRNPL, HNRNPU, ISY1, LRRFIP1, MAK16, MBNL1, MRPL23, MRPL24, MRPS18B, MRPS23, MSI2, NANOS3, NOA1, NUFIP1, NXT1, PCBP1, PDCD4, PIWIL4, POLR2J, POLR2J3, PPARGC1B, PPP1R10, PTCD2, PUM3, QKI, RBFOX1, RBFOX2, RBM17, RBM20, RBM24, RBM38, RBM7, RBMS1, RIOK2, RNASEH2B, RPL19, RPL26L1, RPL31, RPL7L1, RPLP0, SAMD4A, SBDS, SERBP1, SMAD3, SMAD7, SPEN, SRP14, SRSF10, SRSF12, SRSF5, TARBP1, TDRD10, TFIP11, THRAP3, TRMT5, TYW1, UNK, UTP11, YBX3, ZC3H3, ZC3H4, ZCCHC24, ZCCHC8, ZFP36, ZFP36L1, ZFP36L2, ZNF622
